Gene lists read by software from the paper's tables and supplementary files (Rummagene). Names were converted to human gene symbols, whatever the organism studied; row order is not kept.

Genes (82): IFITM3 PXN RFC5 ZBP1 PPP1R12A TRIO ARHGAP11A LYN PPP1R15A RPL4 CDKN1A IL5RA CDC27 RAP1B MAGED1 ZWILCH UNC93B1 CD86 CNTF DSP IKBKB RASAL2 MEF2A PRDM4 CDC42 CCNT2 SEMA5A TGIF1 NUP214 DIDO1 SHC1 YWHAE EPHB6 CEP57 MDC1 HSPB1 APAF1 EIF4A2 ROCK2 SPARC PRIM2 PDE3B KHDRBS1 FGB KIRREL1 ACTR3 FEN1 CYFIP1 CAMK2B RTN4 KIRREL3 DAB2IP YWHAB PPP1CB NUP107 CDC20 NDC1 CDKN2D PPP2CB COL17A1 NUP188 TOP2A PIK3CD PSMD8 POLA1 TJP1 SATB1 DYNC1I2 SET APP LGALS3BP NOD1 COL18A1 ARRB2 CENPT OTUD5 CDT1 PLK4 SERPINE1 ITGB1 PSMB10 CIITA
Column: Table1.xlsx-Table_S3-Unnamed_7
Caption: Click here for additional data file

Genes (118): UBE2C RASAL2 EHMT2 CTSL NUP107 NFKBIA CDCA5 NUP93 CIITA CREBBP HMGB2 ITGB5 LAMA5 WWTR1 CAMK2D PXN CEBPB FGB SMAD2 SP100 PCNA GSK3B CEP57 PPP1R12A LIMK1 KIRREL1 RPL30 TGFB2 PIK3CD SRC EPHB6 APBB1IP TGFB1 EIF4A1 ZWILCH MAPK11 JUN COL18A1 NCF1 NUP188 ITGAM CDC7 APAF1 IL5RA ELK1 RPS6KA3 ITGB3 CDC23 CCP110 LMNB1 PRDM4 CD151 YWHAB HCK RELA EIF4A2 MEF2C SPARC CDKN2B MAGED1 SMC4 FAM13B POLA1 PLAT BUB1B MAML2 RCC2 COL16A1 APP ARRB2 DHX9 DYNC1I2 RTKN DDR1 UBA7 XIAP CDKN1A ACTN1 DGKE VASP TFDP1 COL17A1 SERPINE1 ANAPC4 PTPN1 PITPNA RNASEL RASAL3 ITGB4 IL1RN PPP1CB CD84 TERT GINS2 WIPF1 HDAC3 PLK4 PIK3R3 IFITM3 CDT1 CDH1 COL15A1 GUCY1B1 PRIM2 ARHGAP8 FGA F11R ITSN1 TRIO PSMD8 IKBKB ROCK2 FEN1 GSN POM121 SMC1A POLD1 CYFIP1
Column: Table1.xlsx-Table_S3-Unnamed_8
Caption: Click here for additional data file

Genes (153): CBL RASAL2 ACTN1 HMGB1 FEN1 SMC3 NCF1 LIMK1 MCM4 RPS9 ITGB4 ARRB1 FGA VEGFD PLAT ACTR2 CD151 TFDP1 XIAP COL16A1 RRM2 FGG SP100 RHOA POLD1 WIPF1 PCNA LAMA5 FGD2 COL12A1 VWF PPP2CA CDKN2C NOD1 PPP2CB CASK UBE2C DHX36 PITPNA ROCK2 DUSP3 RASAL3 NCF2 TGFB1 SRC F11R WAS POLA2 IL5RA PSMD8 NUP205 ETS1 MYL12B ARHGAP8 PRDM4 ITGB2 NCAPG2 SYNGAP1 CTSK ITGB5 CTTN MAPK11 NFKBIA YWHAB COL15A1 CNTF DYNC1H1 DYRK1A SATB1 PDE3B SERPINE2 RPL30 APBB1IP SPRED3 NUP188 NEDD4L EIF4A1 TUBGCP2 DHX9 DBNL MAML2 EHMT2 HSPB1 DYNLL1 CDKN2B CDC27 RTKN ACTB FAM13B CD84 KDM1A PTAFR LIMK2 SMC2 ARRB2 PPP2R5C IFITM2 CDKN1A CCNB1 PSMB10 MEF2C CREBBP FBLIM1 PLXND1 CCP110 KNL1 BUB3 PIK3R1 DGKE UBA7 RPS6KA3 HDAC3 SYK PPP1CB HMGB2 PPP1R12A PIK3R3 SERPINE1 APP MCM7 CTNND1 JUN CKS1B ITGAM WWTR1 PROS1 RPL3 ZWILCH GAB2 ITSN1 EHMT1 ARPC1B NCK2 DYNC1I2 PIK3CD ADRA1D MYLK RFC3 SPARC ARHGAP1 CAMK2D MOB1A POM121 CIITA RIPK3 CSF3R BUB1B PTPRS CTNNA1 ELN CCND2 PCOLCE2 RAP1B
Column: Table1.xlsx-Table_S3-Unnamed_9
Caption: Click here for additional data file

Genes (174): ACTN1 NLRC5 NRAS CDC20 DUSP6 SPARC PLD4 CBL CKS1B SELPLG CTNND1 ITGB2 CDC7 ETS1 FOXM1 IFI30 FGA UBE2L6 PTAFR RPL32 PTPN1 MCM5 HMMR CIITA RPS6KA3 COL14A1 PITPNA FN1 ADD1 NUP107 CDC27 MYL12B TRRAP CCND2 RFC3 HMGB1 FBLIM1 ITGB5 FZR1 IL2RG PPP2R5D GAB2 FOS AURKA SPRED1 CCNB2 CCP110 IL27RA DUSP3 TFDP1 WWC1 KDM1A RASAL3 IL1RN PPP1CB PCNA IRF7 PPP2CB RELA TLR9 COL16A1 IKBKB RBPJ ADRA1D SH3KBP1 ILK XIAP CD84 FYN TUBGCP2 IFITM2 LAMA2 ARPC1B WIPF1 CAMK2D PIK3R1 CSNK1D PIK3CD DTX4 CASK LIMK1 WAS F11R COL15A1 EHMT1 MCM7 POLA2 PRDM4 WDR1 TANK DYNC1H1 ITGAM LMNB1 RNF2 RIPK3 ETS2 COL12A1 CASP7 RRM2 HIF1A SMC1A CTTN DYNLL1 SPRED3 RTN4 ARRB2 SDC4 BLNK PSMD8 PCOLCE2 NCF1 HMGB2 NUP210 PIK3R3 DCTN1 SATB1 POM121 PROS1 PPP1R12A RHOC EIF4E3 RPL30 APP ELK1 ARPC1A DHX9 FAM13B YWHAB ITGB3 ACTR1A CDKN2C SMC3 IL5RA HJURP SERPINE1 CNTF ADAR RPS6KA5 SYNGAP1 RIPK2 KNL1 CTNNB1 TNC MEF2C ITSN1 ANAPC1 RPL31 KSR1 BUB1B LAMB3 SMC4 CDKN2B MYH9 TYMS CD151 ARRB1 MAGED1 ITGB4 RPL10 DUSP16 PSMB8 PPP2R1A ACTB ARHGAP15 SYK RPS9 PSMB10 JUN SMAD4 RHOA AMOTL2 PRKCD CDC42 CDCA5
Column: Table1.xlsx-Table_S3-Unnamed_10
Caption: Click here for additional data file

Genes (172): FOXM1 SYNGAP1 CDC42 LMNB1 PCNA RBPJ SMC2 CBL TNC ACTR1A CCP110 TLR8 PDGFRB EIF4E3 KNL1 LIG1 LIN9 RAC1 AKAP13 PLAT ITGB3 BCL2L11 KDM1A HAUS6 FOS RPL23 IKBKB DCTN1 TUBA1A CD3G WIPF1 CTNND1 AMOTL1 LAMA2 ARRB2 NCF4 CEP152 FLNA PPP2R1A TGFB3 RELA MYC TYMS RNF2 RHOA MAPK7 SEH1L COL12A1 SMC3 IFIT1 IFI35 ITGB5 IL1RAP CDC20 AKT3 LOXL3 SMC4 FGD2 RPL31 MRE11 DYNLL1 WDR1 RPLP1 AKT1 STK4 EGFR IL2RG ILK CSF2RA NRAS PXN CDKN2B PLD4 TREM2 ITPR3 NLRC5 ACTB HIF1A FAM13B LAMC2 SERPINE1 MAGED1 AURKA ETS2 FGG CCNB1 PSMB8 ITGB4 SPRED1 ARHGAP36 ARHGAP1 ELK1 ADD1 PPP2CB NEK6 RPS6KA3 PSMB10 TERT ARPC1B ACTN4 DUSP16 CSNK1D PRKCD SERPINE2 PSMD8 TNFAIP3 COL16A1 CENPA CTSS ARRB1 WAS ANAPC4 NUP188 DUSP6 NUP155 STAT3 FYN SRC LTBP4 CDK1 UBA7 ITSN1 F13A1 RHOC SPRED3 FGA UBE2C PPP1CB TANK GRB10 MCM7 IFITM2 PIK3CD COL14A1 RIPK3 HMGB1 PTAFR TJP1 HJURP PPP2R5D XPO1 MAX TFDP1 DHX9 RBL1 AMOTL2 PIK3R1 RAPGEF1 IL1RN POLD1 PROS1 IFI30 BUB1B CKAP5 CASP7 PRIM1 IQGAP1 ICAM1 RPS6KA5 CKS1B YWHAB TRRAP FBLIM1 DUSP7 JMJD1C SPARC MEF2C CD151 PCOLCE2 RPL3 ADRA1D VWF
Column: Table1.xlsx-Table_S3-Unnamed_11
Caption: Click here for additional data file

Genes (178): PIK3R3 LAMA2 ARHGAP1 PIK3CG FOS PPP1CB MYC ANAPC5 AKT1 KDM1A IQGAP1 SMC3 EHMT2 UBA7 PSMB10 PROS1 IL27RA SYNGAP1 HMMR RELA LTBP2 PPP2R1A FAM13B CSF3R PRIM1 TFDP1 NUP188 PDGFRB ARRB2 PSMB8 ITGB2 RPS6KA3 SPINT2 MAX EIF4E3 SMC4 NCF2 POLD3 NRAS ICAM1 BRCA2 PPP2CB CTNND1 STK4 UBE2L6 PLK1 BUB3 IFIT1 MYL9 TLR7 ITGB3 CDK2 SMC2 FLNA CTTN DKC1 TNFAIP3 FGG PDGFRA PRKACB ITSN1 PCOLCE2 TANK WAS TYMS CCNE1 DUSP16 XPO1 ANAPC10 RHOA MAPK11 FGD1 NCSTN CENPA RHOB CLU RPL31 RPL12 HAUS6 ACTN4 SERPINE2 LAMC2 RRM2 ARHGDIA IL2RG ELN CCND2 ARPC5 CCNT2 RFC4 AMOTL1 NUP107 CCP110 SPRED1 TPR ZWILCH SMC1A PIK3CD MCM7 PPP3R1 F11R AURKA ITGA3 ADD1 CDC45 NEK6 IFI30 IL5RA RPLP1 SPRED3 MYH9 MCM3 FGD2 ACTR1A CASP8 CCNB1 PCM1 CTSS IKBKB CLEC5A ANAPC4 SERPINE1 F13A1 PSMD8 DUSP10 ARPC1A TJP1 PPP2CA CDC20 TUBA1A RPL23 DUSP6 HMGB1 H2AC20 ACTN1 BUB1B YWHAB SDC4 TGIF2 CDC42 COL12A1 WIPF1 LMNB1 EGFR SHC1 ACTB AMOT ITGB4 CSF2RA IFITM2 HSPB1 RPS6KA5 RTN4 SAMHD1 SOCS3 PTEN COL14A1 LOXL3 ILK MYH10 RPL32 ITPR3 CSNK1E SYK ARHGAP17 RIGI HAUS8 DHX9 AKT3 RPL10 PIK3R1 PLOD3 CASP7 PLD4 ARHGAP36 CCNB2 FN1 SRC
Column: Table1.xlsx-Table_S3-Unnamed_12
Caption: Click here for additional data file

Genes (190): SERPINE1 NUF2 TLN1 RPL31 SMC3 PDGFRB BUB3 DUSP6 RPS6KA3 DHX36 STK4 RAC1 HMGB1 BTC MCM4 RAD21 RPL10A ITGA2 TYMS ANAPC1 RPS6KA6 TUBA1A RELA PIK3R6 PLOD1 FN1 RPS6KA4 FGD3 MAPKAPK2 COL14A1 YWHAQ BCL2L11 WIPF1 SYNGAP1 POLD1 HAUS4 SYNE2 ARHGAP22 MAPK7 PCM1 CDC20 CENPA PPP2R1A ACTB ICAM1 ACTN1 F11R SYDE1 CLU CCNA2 RPS6KA5 ZWILCH ISLR H2AX NCF2 KDM1A ILK LAMB2 LIG1 PVR FBLN1 DUSP16 RHOB STING1 FLNA TFDP1 PPP2CB C4B ARRB2 CDH5 LTBP2 PSMB8 PSME1 TNC IKBKB PPP2CA MYC PIK3R3 ITGB3 IFI35 USP9X PIK3CD PPP1CB IFIT2 GNA13 PMEPA1 IQGAP1 CCND1 CTSS IL5RA AURKA NUP153 LTBP3 CLEC5A SMC4 SHC1 PIK3CG CSF2RA CCNB1 ACTR1A SPRED1 ANAPC5 RTN4 RPL12 CDK6 XPO1 DUSP10 ITGA3 ARPC4 COL1A1 IL17RD NUP210 SEH1L SMC2 FGD2 ITPR3 ADAR POLD4 LOXL3 PLOD3 TGIF2 AKT1 PIK3R5 FYN ARHGAP15 PIK3R1 LTBP4 IFITM2 OPHN1 DUSP7 PARVA ITGB2 COL12A1 TRIM3 RBL1 SPINT2 CASP7 POLA1 LAMC1 MAP3K8 LOXL1 H2AC20 MAPK11 E2F1 SPRED3 PIP4K2A PTEN EIF4E3 SOCS3 CSNK1E CDCA5 RPL8 ITSN1 CFL1 SRC PLEK AKT3 CTTN MYL12B ITGB4 LAMA4 LMNB1 UBE2L6 TJP1 DYNLL1 SAV1 MYH10 LAMC2 RPS6KA2 NUP188 NUP160 YWHAB PDGFRA EIF2AK2 SMAD3 WAS ARHGAP36 RASA3 CASP8 RPLP1 NFKB1 PXN PROS1 FGG PSMD8 SAMHD1 APC CALM1 CKS1B PSMB10
Column: Table1.xlsx-Table_S3-Unnamed_13
Caption: Click here for additional data file

Genes (191): ARPC5 FYN XPO1 FOS RPS6KA1 TREM2 FBLN2 MYD88 PPP1CB NUP188 IQGAP3 FGG UBE2L6 MCM4 TLR3 C4B MYH9 ZWILCH CCND2 RHOA ITGB3 ANAPC2 CDC20 AKAP13 HMGB1 STK3 NUP155 RASA4 HAUS8 LGALS3 CD2AP CDK1 NCF2 FBLN1 PDGFRA LAMB2 SPRED1 CHEK2 FGD3 DYNLL1 CASP7 PIK3R1 SPINT2 ARHGAP36 GRB2 TFDP1 SPRED3 PIP4K2B CSNK1D CDK9 CASP8 LAMC2 STAT6 ARRB1 LAMA4 RPL12 TRIM3 TANK PRKAB2 IFIT1 DHX36 PROS1 IFI35 PPP2CB SDC3 RELA RPS6KA2 PIK3CG ITGAL NFKB1 PMEPA1 TNC POLD1 ITGB2 SAV1 FNTA DPYSL2 TRIM8 LTBP3 RAC1 CCNB1 PSME1 LTBP2 RPS6KA4 PPP2R1A RPS27A RPS6KA3 ACTB SMC4 F11R E2F4 PIK3R6 GINS4 PIK3R5 SOCS3 CKAP5 ILK EP300 ITGA2 F13A1 PCM1 RPS6 KNTC1 MCM5 RAP1B ADAMTS2 DUSP10 CCNB2 AKT1 LAMC1 PLAT CDH1 LOXL3 NCAM1 KIF2A SYNE1 NCAPH CDC27 PAK2 RPL36A PSMB8 FLNC RPL8 ARPC4 RASA3 ELK1 POLA2 PIP4K2A FGD1 ARHGDIA NUP160 PSMB10 PARVB ISLR LGALS9 CNTRL RPS6KA5 NCF4 PRIM1 POLD3 FLNA PLD2 TUBA1A CRK CDH5 LOXL1 SMC2 NID1 DTX4 CLU MAP3K8 POLA1 TJP2 PSMD8 CTSS PLOD3 AKT3 USP18 RPL7 BUB3 CDC42 NUP98 FN1 JAK2 PTBP1 PIK3CD ARPC1B PLEK IFI30 SYNGAP1 MYC CLDN1 RPS6KA6 ITGB4 ANAPC10 RPLP1 STAT3 IKBKB MYL12B PLOD2 ACTR1A SERPINE1 CKS1B SPTAN1 BCL2L11 CDC23 RPL10A PPP2CA TJP1 FZR1 IQGAP1
Column: Table1.xlsx-Table_S3-Unnamed_14
Caption: Click here for additional data file

Genes (209): TIAM1 IQGAP1 PIK3R5 CDK4 ARRB2 IFIT2 FBXO5 JAK3 MAPK11 CCND2 RPA2 ACTB COL3A1 CASP7 GRB2 IFI30 TRIM68 RBPJ NEK6 APC FGD2 ICAM1 SKI B2M FLNA CKS1B PRKAB2 PIK3R1 FBLN2 CTSL MYH9 RPL10A GNG2 DUSP6 ABHD12 RHOB RBL1 MAPK7 POLD3 RPS6KA5 DUSP10 CDC20 RPL7 MYH10 NEK2 RPS6KA3 LOXL1 CDC7 YWHAQ PLEK CASP2 SPRED1 ARPC2 PIP4K2A TJP2 THBS1 PDGFB IFIT1 RASA3 NCK1 CCNB1 NFKB1 CDK9 GRB10 RPS6KA1 DPYSL2 PLOD1 PPP2CB BUB1B ITGA2 ARRB1 TANK UBE2L6 TNC NUP93 SMC2 TLN1 SDC3 PSMD8 POLA1 ITGB3 MYD88 CDK1 CFL1 EEF1B2 CCNB2 NCF4 CEP70 FOS MFAP5 MYL9 CDK6 RPL12 LTBP3 RASA4 LGALS3 TFDP1 AKT3 LGALS9 RPL6 RPS6 LRRFIP1 ARPC5 SPTAN1 TUBA1A PIP4K2B RPS6KA2 PIK3CG FZR1 RPS27A NUF2 RPL23A RPL8 PHF8 POLA2 BCL2L11 GPR176 POLD2 RAD21 HAUS6 PLOD3 GNA13 PLOD2 FNTA GBP2 LTBP2 RASA1 LAMC2 TRIM3 NEDD4L NCF2 PIK3CD PVR SOCS3 ANAPC10 TERT JAK2 XPO1 NUP160 OPHN1 PIK3R6 CTSB CBL STAT6 ITGAL IFI35 PPP2R1A ANAPC1 APBB1IP RELA CASP8 CDC23 ACTR1A RAC1 MYC SKP2 LAMA4 ARHGAP36 NRAS HAUS8 SERPINE1 SPDL1 CHEK1 CD14 FGG LMNA BLNK SYNGAP1 CDC42 PLD2 UBA7 LAMC1 FN1 TJP1 HSP90B1 LOXL2 CKAP5 F13A1 F11R NCK2 SPRED3 SPTBN1 CTSS SPN COL12A1 AKT1 CDH6 BTC CDC27 NID1 NUP153 MAP3K7 RPS6KA6 SERPINH1 CASP3 JUNB RPS4X AKAP13 ADAR PRKACB CDH1 MAD2L1 PCM1 MAP3K8 USP18 PPP1CB RSU1 NFKB2 BUB3
Column: Table1.xlsx-Table_S3-Unnamed_15
Caption: Click here for additional data file

Genes (215): EEF2K LRRFIP1 DBF4 DSN1 ADAMTS16 IFI30 RPL7 NUP160 PIK3R5 CTSK CTNNB1 EEF1B2 CCNB1 CDC27 DUSP10 TFDP1 CDC20 PLOD1 ANAPC1 ISG15 COLGALT1 TLN1 PSME1 CFL1 PPP1R12B CNKSR2 CDH5 MYH10 EIF4EBP1 CCNA2 PCM1 PSMD8 POLA1 SOCS3 FYN LGMN POLD3 AKT1 SDC3 MAP3K8 RPL36A VAV1 COL1A2 RBL1 CTSS IFIT1 CASP8 B2M PIP4K2A KNL1 SPTAN1 TPR BCL2L11 MYL12B TYMS MYH11 RPS6KA3 OPHN1 ARHGDIA LAMC1 RPS6KA5 FLNC MAPK11 CASK RAP1B DKC1 JUNB RASA4 RASA1 AKAP13 ACTR3 LIMS1 BCL2 IFIT2 NRAS SRGAP2 CBL MYD88 RELA JAK2 ORC6 GNA13 TUBA1A RPS27A APC LMNB1 CD2AP ARRB1 MYC PDPN RPL8 FN1 DAAM1 RAC2 BUB1B GRB2 NFKB1 MFAP4 PDGFB GNG2 CTSB CDC42 POLE KNTC1 MCM5 SKP2 LTBP3 SKI DPYSL2 CRK F13A1 ITGA1 MAP3K7 IFI35 PIK3R1 PLD3 CASP3 GBP2 CCND2 NUF2 THBS1 RPS4X CSNK1E FBLN2 IL17RD ISLR ABI1 MFAP5 RFC5 ADAR SMC2 JMJD1C IKBKB UBE2L6 AP2M1 RPS2 SYNGAP1 AKT3 SPRED1 F11R PIP4K2B LMNA FZR1 NUP153 LOXL2 PRKACB EP400 SMC1A CDC23 MYH9 DPYSL3 ACTB NID1 TNC PRKAB1 PPP2R1A RPL23A HAUS8 CCNB2 ITSN1 CEP192 ARHGAP22 BUB3 CDH1 TRIM3 CLU RPS6 NCSTN FBXO5 CTSW XPO1 NCOR2 RPS6KA6 ICAM1 RAD21 CNTRL RPL10A RBPJ PPP2CB RPS6KA2 GPR176 PDGFRB POLD4 THBD ANAPC2 CTSL PMAIP1 IER3 PVR SKIL ELMO1 CD14 GNG10 CSK ARRB2 ITGAL CCND1 LOXL3 MOB1A NCAM1 CLDN1 LAMC2 SPTBN1 JAK1 RPS6KA1 TLR3 YWHAQ LOXL1 ITGA2 MAPK3 UBA52 RAC1 MAPK7 TRIM26 IFIH1
Column: Table1.xlsx-Table_S3-Unnamed_16
Caption: Click here for additional data file

Genes (219): NCK1 MAP3K8 PVR BAX CNTRL RPL18 ABL1 ARPC2 IKBKB HAUS8 PLOD3 TLN1 B2M OPHN1 EMD AFDN PDGFB ABI2 CCNB1 NCOR2 PIP4K2A MAD2L1 CDH4 NEK2 POLD4 JAK1 MAPKAPK3 PPP2R1A NFKB2 MAPK11 LOXL2 CDH1 BMP1 PRKAB1 CRK FZR1 PDGFRA RASA1 TFDP1 IL17RD RACGAP1 RPL10A ITGA1 NUF2 CDC45 IER3 GPNMB POLD1 MEF2A RAP1B DSG2 SEC61A1 RAD21 FBXO5 SPN RPL8 VCL TUBA1A CALM1 TLR3 ADAMTS4 YWHAG IL2RA IL27RA NCAM1 BTC CDC27 PRKCG CDC42 POLD3 DAG1 CASK GNGT2 FNTA MAP3K7 ECT2 SKIL GNG10 DHX36 GBP2 AKAP13 LAMC1 THBS1 CASP3 NFKB1 FLNB NCF4 IFI35 ISLR CTSB MYC CKS1B PRKACB KNTC1 TRIM21 CLU PPP1R12B GPR176 RPS2 PPP1CB PPP2CA IGFBP7 XPO1 CDC20 LGALS9 RPS6KA1 TRIM68 MYLK PLOD1 BTK PLAT SCAI CDK4 JAK3 CD2AP RPS27A GNG2 MFAP4 PLD2 AAAS CDK6 AKT3 BCL2L11 SKP2 RPS6KA2 PIP4K2B DSN1 JMJD1C ARHGEF6 F13A1 EEF1B2 ICAM1 RNF111 DYNLL1 LGMN ADAMTS2 PCOLCE SYNGAP1 POLA2 RPS4X EFEMP2 ANAPC2 RPS17 TNC IFNAR2 CLDN1 VAV3 IFIT1 MYL12B CCND1 RAC1 SPTAN1 IFIH1 NRAS IFIT2 RPS6KA5 LATS2 TAOK1 NUP62 POLA1 SPRED1 RPL6 CCND2 GINS2 JAK2 CTSL IFI30 AKT1 RPL7 ITGAX VAV1 BMP4 CFL1 ARRB2 KIF21B KIF2A KNL1 CAPN15 SP1 PSMD8 ARHGDIA CDC23 CDH3 PDGFA CLSPN ARHGDIB SPRED3 RANGAP1 RAC2 EP400 ADAMTS16 IQGAP1 FGD3 ELMO1 MAPK7 ACTB DPYSL2 AP2M1 SPDL1 LAMC2 PDGFRB RSU1 YWHAQ DUSP10 LOXL1 DPYSL3 LMNA PDPN PLCG2 APBB1IP PSMB10 RFC5 NF1 CASP8 FBLN2 RBL1 HAUS7 HMMR FAM3C
Column: Table1.xlsx-Table_S3-Unnamed_17
Caption: Click here for additional data file

Genes (212): TMSB4X DNA2 RPL7A STAG1 CDH1 GNB2 THBS1 ARIH1 RPL10A DYNLL1 CDC45 EFEMP2 GNG2 ADAMTS5 XPO1 CDH6 RPS4X PAK2 LMNA SDC1 APBB1IP CDK2 GNGT2 BLNK CDH3 SPRED3 SERPINH1 SIRPA CSK IFI30 CDC27 CCND1 NF1 RAC1 AKAP13 RPS6KA2 DNM1L THBD BUB1B PDGFRA SPDL1 KNTC1 VAV1 NCSTN IL1R1 EP300 PDGFRB PTPN1 MYL9 YWHAG BAK1 PCM1 RPL7 PSMD8 PRKCG DPYSL2 SYNGAP1 F11R BTK RPL18 NUF2 NUP160 RRM2 MAPK7 PDGFB AP2M1 CTSW ARRB2 MAP3K7 CLSPN AKT1 LOXL2 INPP5D PIP4K2B SPTAN1 ACTB BTC CNTRL TUBA1A RPS10 FAM3C SEC61A1 CCNB2 CD14 MAD2L1 KIFAP3 LBP DPYSL3 CDK4 RFC3 CLASP1 JAK1 LOXL1 ABI2 CLU PTBP1 FZR1 CTNNB1 APC DHX58 RPS6KA1 CDC20 AAAS MYLK RPS17 VIM FBXO5 PPP2R5B COL4A2 JAK3 PIP4K2A CHEK2 EIF4EBP1 SPRED1 PDGFA POLE SKP2 AFDN NFKB2 CASP8 CASP3 ZBP1 ARPC2 MAPKAPK2 RNF111 PPP2R1A ORC6 MAPKAPK3 POLA1 PDPN SP1 CCNA2 MEF2C PLAT CKAP5 PMAIP1 TAGAP SCMH1 IGFBP7 EPHB2 MAP3K8 NCAPD2 CDC42 RAP1B RPS3 ABL1 IFIT1 MYC EFEMP1 PRKACB ELMO1 IER3 FERMT2 RRAGC IFIT2 AKT3 CLDN1 CTSS ACTR2 ITGAX IKBKB IL27RA SMC1A LAMC2 ARPC3 MNAT1 NUP98 MMP7 TPR EEF1B2 DUSP10 RPS27A PLCG2 IL6ST TRIM46 H2AC4 RPS6KA5 GBP2 MAPK3 PPP1R12B SPTBN1 ARHGDIA COL1A1 ECT2 ARHGAP36 ISLR MFAP5 POLD1 NCK1 DAG1 RBBP7 ICAM1 LAMB1 TFDP1 ESPL1 CEP192 AMOTL2 KRAS MEF2A PSMB8 CRK PPP2CB LGALS9 ERBB4 ADAMTS4 SHC1 CFL1 RBL1 USP18 TGIF1 RAC2 CDK6
Column: Table1.xlsx-Table_S3-Unnamed_18
Caption: Click here for additional data file

Genes (213): GNB1 HAVCR2 CDK5RAP2 ELMO2 GRB10 SKP2 CKAP5 MFAP3 DUSP10 GBP3 GPR176 ACTB AKAP13 SYK RPS12 C3AR1 PDPN FRS2 COL1A1 NFKBIA CCND2 IFNAR2 HAUS7 VAV3 RFC4 PDGFRB RANGAP1 PIK3CG SCN1B CDC27 TRIM26 PDGFA LAMB1 COL3A1 KRAS BAK1 JAK3 DYRK1A E2F1 DAG1 NCKAP1L DHX58 ITGAX RRAGB POLE USP18 PIP4K2B RPL27A COL5A1 LAMB3 DPYSL3 TFDP1 RPS6KA3 CDK2 SPTAN1 TNIP2 IFIT1 MRTFA CASP8 RNF216 NCK1 CNKSR2 LAMC2 FGB RPL7 IER3 PLXNC1 B2M MYC NUP93 PSME1 TUBA1A LAMC1 SP1 PSMB8 CEP70 SPDL1 LOXL2 CASP2 PFN1 EGR1 RPS3 RBBP7 CCNA2 PDGFB PIP4K2A JAK1 RPS6KA1 MAPK7 CDH6 EFEMP1 AKT1 PRKCH DHX36 YWHAG ABI1 SMAD2 DPYSL2 EEF1B2 RPS2 EFEMP2 JAK2 GNG2 POLD1 RPS6KA2 KNL1 RPL18 IFIT2 CDK1 LBP AKT3 SYNGAP1 CLASP2 SEC61A1 TGIF1 CLU JUN GPNMB TRIM3 MFAP5 PPP2R5D CREB1 COLGALT1 CALM1 CDC20 CTNNB1 PLOD2 CHEK1 ADAMTS16 KNTC1 HAUS8 CDH5 DVL2 RPS27A ADAMTS5 NCK2 NUF2 CREBBP JUNB CDH1 XPO1 PDGFRA CEP192 TMSB4X GTSE1 CFL1 BCL2L11 HAUS2 FLNB UBA52 POLA2 CD14 AMOTL1 MAP3K8 SPRED1 MEF2C PLCG2 RAC2 CCNB1 EMD ICAM1 CDC45 SDC1 IKBKE RPS10 DNM1L IL1R1 BUB3 RAC1 MYL9 MEF2A DOCK1 LIMS1 RPL7A PPP2R1A LMNA NUP98 RPS4X KIF2A CHN2 RRAGC BMP4 IL17RD MFAP4 NF1 F11R MLST8 CSK APBB1IP PRKACB PRKCG MCM3 AFDN ITGAV KDM6B CAPNS1 MAP3K7 RPS17 NRAS MYH10 CTSK MAPK3 NCSTN KPNA2 TMPO NEK2 DSG2 CLASP1 CTSS ARPC2 ORC6 NUP62 CNTRL
Column: Table1.xlsx-Table_S3-Unnamed_19
Caption: Click here for additional data file

Genes (230): E2F4 LAMC1 GNB1 PRKCG DOCK10 TRIM68 INPP5D NCSTN DUSP5 VIM CENPT CDC20 KIF5B IFIT2 TRIM3 LAMC2 NUP160 NEDD4 RIPK2 RPS6KA1 PIP4K2B RAP1B MCM3 CDON PDGFRA IL2RB DHX36 CDC27 MYL9 RPL27A NID1 COL1A1 LOXL2 RPL18 CLASP1 ABL1 PDGFA CDH5 PCOLCE INCENP TMPO BTK XPO1 RAC1 CDC45 CDK4 STAP2 ICAM1 MRTFA PDGFRB RAC2 SEC61A1 PRKCD MYBL2 SPTAN1 SPCS3 NUP98 TNIP2 COL1A2 SPDL1 EED CDK1 PRKACB CLASP2 HGF MYH10 DPYSL2 MFAP2 JUNB EFEMP2 OPHN1 RPS12 HOXA1 CEP192 ADAMTS4 PPP2R5C ITGA6 ARPC3 YWHAG E2F1 CCNB2 ARHGDIB ITGAV PSME1 CDH1 PCBP2 EFEMP1 BMP4 CLU SYNGAP1 CNKSR2 MFAP3 BIRC2 TLN1 DUSP10 ARHGEF12 NCAM1 MAPRE1 AKT1 RAD21 SLC16A3 GRB2 EIF4EBP1 EP300 RRAGB CRK CCNB1 H2AC4 DHX58 CASP3 CCND1 PAK2 ADAMTS2 MFAP4 BANF1 AP2M1 MAP3K1 STAT2 ARIH1 SIRPA CCNA2 DAG1 EPHB2 MCM4 RPS27A VCL ERBB4 LGALS9 RPL19 SPP1 TMSB4X RPS19 SP1 WWTR1 RHOC CDH6 JAK3 RIPK3 PPP1CB RPL7A FAM3C DVL3 POLR3B NCK2 HAUS2 JUN RPS17 NEK2 MAP3K8 PLOD1 E2F3 NRAS CEP78 IGFBP7 EMD TJP2 MLST8 IKBKE ARHGEF6 QSOX1 CNTRL MEF2C KRAS MAPKAPK2 COL4A1 BCL2L11 JAK2 SMAD2 AMOTL2 NCKAP1L CEP70 TFDP1 LBP AKT3 RPS6KA2 RBL1 FYN CFL1 ARHGAP36 PRKCI TERT CDK6 RPS3 JAK1 MAP3K7 TUBA1A MYC RNF111 PRKCH RRAGD MEF2A COL3A1 ACIN1 YWHAH BCL2 BUB3 ORC6 PRKCB CKAP5 DNM1L CREB1 IL6ST ITGAX PTPN1 GTSE1 RPS4X POLD2 CD14 MFAP5 PLK4 C3AR1 DSN1 CLEC5A LMNA RBFOX2 PLCG2 PPP2R1A MAPK3 CSK CDH4 CAPNS1 LIG1 THBS1 PPP2R5B PSMD8 ELMO2 RPS2 DSG2 PLXNC1 CDK5RAP2
Column: Table1.xlsx-Table_S3-Unnamed_20
Caption: Click here for additional data file

Genes (214): RPL29 BTC RBL1 JAK2 LBP PHLDA1 RPS19 GRB2 PDGFRA KIF2C PRKCB NID2 CDK5RAP2 DKC1 PAK2 MEF2A CAPNS1 COL1A1 CTSB EFEMP1 RPL14 RNF111 NUP62 MCM4 IRF7 CCNB1 PHACTR2 RPS27A BMP1 ITGAX KRAS CTSL RPL19 PRKAR1A SIRPA MAP3K8 ITGAV CCND2 PMAIP1 TAGAP PPP2R5B NUF2 CDH1 RAC2 PSME1 CFTR MEF2C YWHAG SMAD4 PRKCG VAV3 NCAM1 MYBL2 RPS10 PIP4K2A EGR1 BTK CDH4 COL3A1 ERBB2 JAK1 LAMC1 RPL27A DOCK10 MFAP2 ICAM1 JUN GINS3 RPS17 CDC27 ABI1 ARIH1 CDK4 PRKACB RPL7A CNTRL IKBKE KNTC1 HAVCR2 RPL18 DPYSL3 PCBP2 TPR RPS9 TJP2 RRAGD CDK2 LOXL1 TFDP1 YWHAH RIPK2 NUP54 MFAP4 RAC1 GBP3 RCC2 ESCO2 THBS1 TRIM3 AMOTL1 CEP70 ADAMTS2 CASP3 CCND1 ACTN1 TMSB4X IER3 OFD1 APBB1IP EPHB2 FYN EIF3F ITGA6 PRKCH IGFBP7 COL1A2 CDK1 WASF2 CSK CDH3 DNM1L MAP4K4 DYNC1H1 FAM3C MYL9 CEP192 SPP1 HAUS7 CENPT CDKN2B TUBGCP3 JAK3 AKT1 RPS3 KIF2A PPP2R1A PIK3R3 GNB4 RPS2 PDGFRB MRE11 GBP7 CTNNB1 RPS6KA2 KPNA2 PRKCD STX1A TPX2 KPNA3 TINF2 NID1 MAPRE1 COL6A2 SHC1 VCL ADAMTS5 FGB TGFB2 CCNE1 MAPK3 DUSP10 SPTAN1 MCM5 VIM VAV1 SYNGAP1 LMNA PLCG2 XPO1 NUP214 POLA1 WWTR1 CLASP1 SEC61A1 AKT3 FOS MAP3K7 E2F1 EFEMP2 PLEKHG2 EED C3AR1 CXADR PPP1CB RPL36 ISLR NRAS ARHGEF12 PPP2R5D AP2M1 TMPO PSMB8 DHX36 DHX58 ACTB CDH5 MYC IL1R1 MAP3K1 ARHGDIA DOCK11 TUBA1A TLN1 VRK1 RANGAP1 SMC1A PSMD8 LGALS9 DSP CAPN5 EP300 TAOK1 FBXO5 NCKAP1L
Column: Table1.xlsx-Table_S3-Unnamed_21
Caption: Click here for additional data file

Genes (217): PARD6B PIP4K2A CAPN5 SEH1L JAM2 PLEKHG2 E2F1 CYBB POLD1 PDGFB GINS4 STAT1 GTF2F1 RPS9 H2AC4 PIP4K2B TUBA1A DUSP3 HGF B2M PSME1 RANGAP1 MEF2A C3AR1 PAK2 YWHAQ RPL36 PLK4 NUP210 TJP2 SMAD4 STAT2 DBF4 SPTAN1 MAPKAPK2 JUN NUP62 IER3 PPP1R12A CNKSR2 RPL14 ECT2 COL3A1 PRKCD CSK ESPL1 MAP3K7 SPP1 PRKAR1A RPL23 EIF3F WASF2 VRK1 RCC2 NEK2 SERPINH1 CTSL KNTC1 THBS1 AJUBA MAPK3 SYNGAP1 CHEK2 IKBKE MYLK H2AX RPS27A TMSB4X BIRC2 JAK1 DUSP5 GBP2 ARHGEF12 FGB CD14 NCK2 BCL2L1 NUP214 E2F4 AKT3 PLEC VCAM1 RPLP2 EPHB4 PIK3R1 RPL29 MYC TIMP1 PRKCG RPS17 RPS12 QSOX1 COL5A2 FGA RAC2 PRKCH PRKCB PDGFRB MAP3K8 FLNB ARHGDIB RPL18 EFEMP1 CKAP5 MRTFA CFL1 SIRPA PRKCI FCER1G FBXO5 IRAK4 JAK2 RPL7A EPHA4 RPS2 SMC1A IRF7 COL1A2 NID2 INCENP MEF2C JUNB TAB2 CEP78 HSPG2 YWHAG JAK3 ARHGDIA STAP2 DSP DSG2 TGFB2 CRK DUSP6 CDC27 ANAPC4 PPP2R1A CLASP2 CDKN2B CHN2 PPP2R5D TGFB1 TINF2 TYROBP CNTRL KRAS RPS10 BST2 EP300 ARHGEF17 RPS19 ABL1 POLE FYN CDK4 OPHN1 RPS6KA1 PRKACB EIF4EBP1 TPR CLASP1 NUP98 COL7A1 RBL1 STING1 CDH3 CDH1 NCK1 SCN1B NCKAP1L AKT1 HAVCR2 ACTN1 LBP NUF2 PTPN1 CTSS VAV2 PCBP2 RPS6KA2 BMP1 ITGAV BTC PHC2 TRIM8 COL4A2 TMPO RAD21 GSN IL6ST LOX DOCK11 DAG1 EFEMP2 ACIN1 SKP2 RPS3 KDM6B MYH10 PMAIP1 CASP2 RAC1 GTSE1 CDK5RAP2 MCM5 MAPRE1 VCL PPP2R5C GNB5 CDKN2C ITGB6 TLN1 POLA2 ADAM10 RIPK2 CXADR NCSTN
Column: Table1.xlsx-Table_S3-Unnamed_22
Caption: Click here for additional data file

Genes (202): BAX B2M CAPN2 TMPO GTF2F2 RIPK2 ISG20 STAT2 CKAP5 RPS17 DPYSL3 CDKN2B PRKCD NCK1 PIP4K2B MAPK3 EFEMP1 PELP1 DBNL SPDL1 PPP2R5C TYROBP DUSP5 EPHB2 GAB2 CDON COL1A2 JUN MCM6 ISG15 TRIM62 FLNB CDC27 RPS27A KPNA2 PRKACB MNAT1 RPL36 GBP7 ARHGDIB CAPNS1 KNTC1 PLAU PDGFRB IGFBP7 CDC20 SERPINH1 RPL14 ADAMTS1 DUSP2 CNKSR1 CDH1 TFDP1 ARHGEF12 ADAM17 TGFB1 PAK2 TGFB2 CLASP1 PRKAR1A LUM EMD RUVBL2 E2F1 STAP2 BTC SPTAN1 RPS6 RIPK3 WASF2 RPS3 FRS2 NUP210 COLGALT1 JUNB TRIM3 RAD21 RAPGEF4 MAP3K7 KPNB1 SKIL ARIH1 SCN1B MEF2C DYNC1H1 OFD1 TRIM26 FAM3C ARHGAP45 H2AX CTSL FGB CNTRL BTK CTNNA1 EIF4EBP1 PSME1 PLK4 IFNGR1 IKBKE RAC2 JAM2 SRGN CRK BAK1 TLN1 EP300 ITGAV ITGA4 SMC1A HSPG2 MEF2A CDH3 JAK1 PRKCG COL4A2 POLE FLNA RPL23 UBA52 CD14 RPLP2 MYC AKT1 CASP2 IRAK3 CEP70 ITGA7 PDGFRA BMP1 GRB2 RHOG INCENP CDT1 POLD1 BUB3 CLASP2 MAP3K8 MAPKAPK2 FOS JAK2 CDK1 SKP2 KPNA3 NUP214 FGR VCL SRMS VAV3 RPL18 RRM2 PHC2 CYBB YWHAG LOX BORA PIP4K2A PRKCB RAC1 IQGAP1 CTNNB1 NFKB1 RPS12 PLEKHG2 JAK3 CSF1R YWHAH CDK2 DBF4 RPL38 MAPRE1 COL5A1 CLSPN IRAK4 CFL1 PPP2R1A CCNE2 COL6A1 TGIF2 NUP62 ISLR LOXL2 DAG1 ACTN1 GTSE1 MAP3K1 FYN RPL19 MFAP3 RPA2 CDC25B H2AC4 KIF2C TJP2 RPS10 AKT3 RPL29 RHOA CEP192 PDGFA RPS6KA1 C3AR1
Column: Table1.xlsx-Table_S3-Unnamed_23
Caption: Click here for additional data file

Genes (206): FBXO5 PTPN1 GNG11 RNF111 LAMTOR3 APPL1 RPS27A VCL RPL18 BTK EPHB4 CDCA5 ECT2 CEP70 PLEKHG2 KIF2A IQGAP1 H2AC4 PLEC KPNA3 MAP3K7 AP2M1 ADAM17 FGB E2F1 TRIM26 ITGB6 HCK DUSP1 DMD CAPN1 PPP2R1A RPS12 RPS10 TRIM21 RASAL2 BUB3 PRKACB RPS6 PIP4K2A NUP62 TGFB3 EP300 MFAP2 RANGAP1 RPLP2 CTNNB1 MEF2A PIP4K2B NCKAP1L LUM POLE2 RPL38 DNA2 CDK2 EBI3 ADAMTS1 PSME1 MEF2C VIM RPL19 COL5A2 JAK1 TMPO CBX6 NCK1 RPL23A DYNC1H1 NFKB2 TIMP1 PDGFRA EIF3C EPHA4 NUP210 ANAPC1 RHOB DBF4 CLEC5A AKT1 VCAM1 HAVCR2 B2M KIRREL3 UBA52 RPL14 CDK1 NDE1 COL4A2 NRAS STAT3 IKBKE SSR1 MAPK3 PPP1CB JUN CEP152 PDGFRB F2R RPS9 GBP7 CDH1 SPTAN1 RAC1 ARHGEF12 POLA1 DUSP5 ESPL1 RPL28 TLN1 MAPKAPK2 ARHGEF17 ANAPC4 ITGAV QSOX1 CTNNA1 YWHAH ARIH1 RHOC RPS6KA1 SMC1A TJP1 NUP98 RFC5 COL4A5 JUNB EPHA7 CLASP1 RPL37 ITGA6 GSN RPS3 CREBBP PLK4 COLGALT1 LGALS9 FGA TAGAP BMP1 GINS2 CAPN2 PRKAR1A JAK2 CD14 COL4A1 TGFB1 PRKCI RIPK3 IFNGR2 LYN TAB2 BAK1 CYBB MAPKAPK3 TYROBP DUSP6 WASF2 FYN IFI27 BTC LRRFIP1 RIPK2 DUSP3 YWHAG CTSK IRAK4 MAP3K1 FLNA CNTRL ITGA3 BORA GAB2 BIRC2 JAK3 SKP2 KPNB1 CDC27 CCNE2 CTSB CD180 HOXA1 SKIL STX1A CCNA2 RPS19 VRK1 MFAP3 POLD1 FOS PSMB8 ADAMTS2 SRGAP2 ITGA7 NEK2 DSG2 EMD AKT3 IQGAP3 PRKCB LOX ISG15 ACTN1 PRKCD DOCK1 SRGN NUF2 CDK5RAP2
Column: Table1.xlsx-Table_S3-Unnamed_24
Caption: Click here for additional data file

Genes (217): GRB2 FGG BIRC2 SEMA6A RPL38 DAAM1 CYBB LRRFIP1 YWHAG PRKCI JAK1 PML MFAP3 ELMO1 RHOG COL8A1 MAPRE1 PRKACB COL4A2 DUSP6 TRIM68 RPL28 RNF111 MNAT1 MEF2C MYL12B RANGAP1 VCL LGALS9 PDGFB DUSP2 CTSB LAMB2 RPL23A PDGFRA NUP98 CDK4 PLAU JAM2 MIS12 CFL1 EIF3C TGFB3 SMAD3 KPNA2 RPL23 BTK PELP1 TYK2 EIF5B DMD JUN EPHB2 RPS3 ITGA6 ACTR3 ARHGDIA MAPK3 RPL36 IGFBP7 VCAM1 P4HA2 KIRREL3 LOX PIP4K2B SPTAN1 WASF2 H2AC4 FAM3C BST2 CTNNA1 CD74 RAC1 PLCB2 APC SKIL OFD1 B2M RPS27A MAP3K7 PRKAR1A CSK CREBBP CNTRL FRS2 CAMK2G NUP210 CAPN1 RASAL3 RASAL2 CCNE1 COL5A1 CDKN2B CLASP2 MCM2 FBXO5 NGF FLNC MFAP2 NUP155 IL6ST RPL27A AKT1 OPHN1 CTSK CHN1 INCENP TMPO CLSPN PDGFRB POLA2 MAPKAPK2 SCAI ECT2 OAS2 CCNE2 ATP1B3 SRGN ACTN4 NFKBIA NUF2 DAB2IP COL4A6 SMURF1 TLN1 DUSP5 RPL37 CCNA2 MAP3K1 ITGAV CEP70 RPL19 PPP1R12A CLASP1 ACTN1 RIPK2 CEP78 JAK2 UBA52 CAP1 HGF IER3 ANAPC4 JAK3 POLD2 CDK1 TFDP1 RFC3 VWF FLNA LUM STAT3 PRKAB2 RIPK3 SCN1B CDT1 SKP2 ADAM12 CAST EIF4H MCM3 FOS GNG11 MMP7 OCRL RPL18 EPHA7 NUP214 PSME1 MEF2A CASP3 JUNB PRKCG PLEKHG2 PRKCD APPL1 IFNGR1 IRAK3 CSNK1D EIF4E2 USP9X NFKB1 RPS10 PLEC CTSL PIP4K2A QSOX1 RPLP2 FGA NUP93 SHC1 DYNC1H1 RHOA KPNA3 CBX6 COL4A1 IRAK4 FGB TINF2 VAV3 ARHGEF17 CEP192 TGFB1 CAPN5 PSMB8 CKAP5 RPS9 RPS12 NUP54 CDKN2D KNTC1 IKBKE RPL21 NCK1 DSP BTC PLK1
Column: Table1.xlsx-Table_S3-Unnamed_25
Caption: Click here for additional data file

Genes (212): CEP192 COL4A1 SHC1 PRKCD EIF4H PTPN1 DUSP5 BUB3 RIPK2 PDGFA NUP210 CDCA5 FGA CD180 VCAM1 CDKN2B TJP2 ABCC4 CDK2 CDKN2C TGFB1 MAPRE1 CDK1 ADAM12 MFAP5 NUP214 PAK2 ACTN4 AKT1 RPS9 ITGB6 RPS12 PDGFRB RHOA SRGN GTSE1 ANAPC4 EPHA7 MAPK3 KPNA3 ARHGEF17 DUSP2 RPL19 JAK1 SRGAP1 OAS2 MAPKAPK3 PPP2R5D JUN NFKB2 PABPC1 ITGA2 RASAL3 TLR3 PRKCB RPL37 KIF2A NFKB1 FGG PPP2R5B CAPN5 RPL27A IFNGR2 DSP UBA52 DNA2 LYN CSNK1D P4HA1 TGFB3 SYK MEF2A CSF1R RPLP2 PDGFRA JAK2 NUP98 IL2RA HAUS4 MEF2C MAP3K7 CAST ITGA5 LAMB2 EPHA4 FLNC DUSP6 OFD1 JAK3 STAT3 RPL28 ANAPC5 PRKCI FRS2 ACTR3 CLASP1 TLN1 COL4A5 TJP1 CENPT CCNE1 MAP3K1 B2M SKP2 PELP1 RPL23 APAF1 ELMO1 PRKACB FOS RPS27A VAV3 ARHGAP45 CAPN2 TRIM21 ISG20 DAAM1 YWHAH KIF2C CREBBP VIM MMP7 IFNGR1 RNF111 COL6A3 CSF2RA BTK NDE1 BST2 CKAP5 ACTN1 FLNA TMX3 PIP4K2A PRKCG RIGI PPP2R1A RAC2 COL5A1 TRIM26 PIP4K2B MAPK11 CDK5RAP2 ADAMTS1 PLEC RHOC POLA1 LOX SMURF1 EPHB4 LAMB3 IER3 PSME1 DUSP3 RAC1 FAM3C RPS10 EP300 WLS IRAK4 PDGFB PMF1 HOXB3 CASK BORA JUNB PRKAR1A TFDP1 VCL MCM4 COL6A2 ITGA4 CAP1 ITGA6 H2AC4 MCM3 LIG1 PROCR SKA2 ARHGDIB RPL18 IL1R1 NRG1 KIF5B HOXA1 CGN ADAM10 RHOB RPL21 POLR3B PRKAB2 ACIN1 RPS6 ESCO2 COL1A1 FGB KRAS IRF4 SERPINH1 PSMB8 UNC5B BIRC2 GINS2 RSU1 SPTAN1 TIMP1 CXADR ITGAV NGF DAG1 MFAP2 VAV1
Column: Table1.xlsx-Table_S3-Unnamed_26
Caption: Click here for additional data file

Genes (211): SCN1B DUSP2 VCL IRF7 DUSP7 MEF2C TJP2 TIMP2 KNTC1 TLN1 ADAM17 EIF3F RPS27A EIF3A DUSP6 CLASP2 PPP1R12A SHC1 RHOA UNC5B DUSP3 ARAP1 CACNB3 TIMP1 RIPK2 DOK1 RPLP2 WASF1 JAK3 COL6A2 PRKCD COLGALT1 EPHB2 PLK1 MAPRE1 PRKCG CEP192 ITGA3 DSN1 PIP4K2B GINS4 IRAK3 AP2M1 PRKCB ESPL1 F2R RFC3 SPTAN1 CENPA RPS10 IL2RA POLR3D ACTN1 RHOD NUP98 CTSK NFKB2 IER3 IRF1 TGFBR1 FOS RAC1 ACTR2 ACTN4 ELMO2 BST2 ISG15 IFI27 RPL23 TMPO CD74 HAUS6 VAV1 ITGA2 IRF4 ITGA5 MYBL2 ANAPC1 RPL19 RPS12 SRMS TUBGCP3 LYN CCNE2 FCER1G CD180 SLC7A5 SYK NFKB1 INCENP VASP COL4A5 CDH1 PSME1 MIS12 SEMA6A FMNL3 PDGFA ELMO1 APC GNB2 MEF2A MAP3K1 MCM4 POLA2 BORA HOXB3 CDK1 BMP4 COL4A1 TRIM33 CEP78 CAP1 RHOG EP300 RPL21 AKT3 BGN RIGI JAK2 PTPN1 IFNAR2 PDGFB MYD88 NCK1 ITGA4 PABPC1 NUP210 PRKACB COL1A1 CLASP1 TIRAP KIF2A IKBKE GBP7 MAPKAPK3 PDGFRB COL3A1 CAPN2 CDKN2B KIF2C DUSP1 ARAP3 COL6A1 MCM3 CASK CDKN2C RIPK3 DUSP5 GBP3 BTK PDGFRA STAT1 VAV3 EIF2AK2 PLK4 KPNA3 FBN1 JAK1 CENPU YWHAG LAMB3 EPHA7 PIK3R3 CSNK1E RHOB RSU1 NFKBIA SERPING1 POLE RPL38 NRG1 B2M SRGN COL5A1 BTC UBA52 MAPKAPK2 ITGAV ADAM10 ABCC4 NUP214 FLNC CGN UBE2C PRKAR1A ESCO2 KPNB1 RPL23A JUN FGB CTNNB1 ANAPC4 ACTR3 RPL28 RPL18 PRKCI LAMB2 CSNK1D RPS9 CDK5RAP2 CSF2RA FGA DBNL RASGRP4 BCL2L1 ISG20 VRK1 ARIH1 MCM5 RPS6
Column: Table1.xlsx-Table_S3-Unnamed_27
Caption: Click here for additional data file

Genes (212): PDGFA IRF7 JAK3 NUP153 CDK6 MAPK11 NCAPG MYH9 PTPN1 OCRL PSME1 ESPL1 DYNC1H1 B2M NUP155 PRKCG GBP7 MAPK3 CLASP2 FGB DUSP1 SLC7A6 JAK1 PRKCD CD2AP CCNE2 PPP2R5C IRAK3 TINF2 CD180 KIF20A RIPK3 EBI3 FGA PFN1 LAMB1 NFKB2 PPP2R5D TGFBR2 SERPING1 TRIM21 IFNAR2 IRF1 PRKACB TNIP2 PIK3R3 RPL19 DUSP6 CENPT H2AX IFNGR2 PML DIAPH1 NUP93 NET1 RPL29 PDGFRA CASP3 PLEC SRMS ACTR3 NFKB1 COL1A2 OFD1 SFPQ MEF2C DUSP3 RPS6 CDC7 KIF2C BTC LAMTOR3 WASF2 TIAM1 SPTAN1 TIMP2 ITGA3 COL3A1 INCENP PIK3R1 RFC4 EIF3A NFKBIA BIRC2 NUP98 RHOC TGFBR1 LAMB2 MAPKAPK2 JAK2 MCM4 PDGFB UNC5B VCL CSNK1E COL5A2 MCM3 ADAM10 MCM6 RPS5 UBA52 CLASP1 PCOLCE SRGAP2 SPCS3 ARHGDIA IFI27 RIGI RPL21 COL4A1 ANGPT2 VWF BEX3 CDON SKP2 UBE2C CDKN2C ARHGEF12 SYK PPP1R12A KSR1 STAM2 TIRAP ACTN1 MAPRE1 YWHAH MAP3K1 FAM3C GNB1 RPS12 PRKCI HAUS4 RPS9 SPP1 RPS10 RACGAP1 EPHB4 RSU1 HAUS6 IRAK4 VASP RHOA NUP210 COL7A1 ACTN4 ITGA5 RPS27A CTSB NUP160 COL8A1 RPL23 PDGFRB ITGA2 TYROBP POLE RPL23A MCM5 COL6A2 FBN1 TLN1 STARD13 SIRPA JUN JUNB SRGN ISG20 IER3 ANAPC1 FGG IQGAP1 CAP1 BGN RAC1 TRAF2 FCER1G MFAP4 STAT3 OAS2 CDT1 ACIN1 NSD2 CFL1 MEF2A H2AC4 MAPKAPK3 RASGRP4 RCC2 RPL37 VAV3 SHC1 POLR1C GNB2 IL17RD APAF1 CASK ANAPC5 CTNNB1 PRKCB CXADR RAP1B ELMO2 VCAM1 TMPO DSG2 CAPN1 DUSP5 RPL18 RHOB RIPK2 FOS EIF3F ABCC4
Column: Table1.xlsx-Table_S3-Unnamed_28
Caption: Click here for additional data file

Genes (210): EVL DUSP8 PLK4 MCM6 STAT3 RIPK2 MEF2A PDGFRA BORA ITGA4 ACTN4 RCC2 RPL19 PRKCI ISG15 ARAP1 COL6A2 DUSP2 LUM GNG11 MAPK3 NUP210 VIM MAPKAPK2 CCNE1 NUP214 PFN1 P4HA2 KIF21B ACTR2 CENPT TGFBR2 TGFBR1 CSNK1D XAF1 BMP1 RPL29 MAPK11 RASAL2 NET1 IER3 CAP1 COL5A2 COL4A5 SPP1 SKP2 ITGA1 EZR RRM2 IL2RB JAK1 PRKAR1A PIK3R1 MMP7 DOK1 UBA52 DUSP5 OAS2 MAPKAPK3 PPP2R5C SSR2 TLR3 ANAPC2 PMF1 AURKB MAPRE1 PECAM1 PRKAB2 COL4A2 MCM5 LOX H2AX CREB1 YWHAG DIAPH3 IRAK3 CD2AP RNF111 CENPU SYK NRG1 ACTN1 CSF1R COL6A3 ITPR3 ABCC4 GBP7 MCM2 JUN RIGI RPL23 EIF3C APPL1 IFI27 CAPN5 SHC1 NUP93 RPL23A ARHGDIB CLDN4 MNAT1 SCN1B SRGAP1 ITGA2 VWF MRTFA KIF20A TOPBP1 CTNNB1 RPS10 VAV3 IL17RD RPL21 FGG CASK DOCK1 INCENP RIPK3 IRF4 IQGAP1 NFKB1 ARHGEF12 RPS27A INPP5D B2M NFKB2 CLASP1 COL1A2 PSME1 MAP3K1 RPS9 DYNLL1 VASP NUP98 FOS PRKAR1B TMX3 ODF2 RPL27A LAMB1 PDGFA RHOB TLN1 IL1R1 CDK5RAP2 CFTR DUSP6 PLEKHG2 DUSP3 AKT1 CAPN1 HAUS5 CSNK1E TIRAP TJP2 BGN RPS6 RAP1B TIAM1 MYO10 PPP1R12A SPTAN1 UNC5B CAST PSMB8 GNB1 HSPG2 KPNA2 LAMB3 PDGFB ARHGAP45 SRGN COL1A1 DCN RPS12 FRS2 TRAF2 MCM4 COL6A1 H2AC4 PLK1 FGB FBN1 NCOR2 GINS2 PRKCG IRAK4 PRKCB NCKAP1L MEF2C ANAPC4 LYN RHOG UBE2C ELMO1 FGA JAK2 RASA3 NFKBIA MAD1L1 TFDP1 JAK3 FCER1G VCL TAOK1 LIG1 PRKCD CDT1 IRF7 NCK1
Column: Table1.xlsx-Table_S3-Unnamed_29
Caption: Click here for additional data file

Paper: PMC9893022 (part 1 of 7)
